Paper: PMC9422028
Gene lists read by software from the paper's tables and supplementary files (Rummagene). Names were converted to human gene symbols, whatever the organism studied; row order is not kept.

Column: JHA2-3-669-s001.docx-2-GeneSymbol
Caption: Patient information is provided in Table **S1**  Supporting Information  Click here for additional data file
Genes (103): TAS2R38 NNMT NDOR1 DCN RARRES2 OR4F6 ADCYAP1 ABCC3 AMOTL2 HERC3 TMEM119 ELAPOR1 CLCC1 CCL14 GGT5 MYH11 ANGPTL4 SELENOP GPRC5B PID1 TF EPS8 FBLN1 NAA15 AGFG1 TRIM49 NRP1 CXCL9 ODF2L PDGFB PPARG CCL2 STOML3 GFRA2 IGSF21 GPNMB APOE EBI3 OLFM1 GRIK3 CATIP FRZB PPBP ADIRF HTRA1 AFAP1 HMOX1 CLEC7A IGF1 CA14 CD1A MMP19 TMOD2 LPL FAM20A RGL1 CCL18 SLC5A12 SETMAR RHBG PTCRA CYP4F22 IGF2 ALDH1A3 FOLR2 DSPP TAGLN CD209 SEPTIN10 TREML1 MRC1 ADAMTS3 COL1A1 ITGAD RGS9BP PRDM16 TTC34 RBP1 HSD17B6 VMO1 TINAG TMEM37 RBM20 CNTF KCNN2 COL1A2 CCL8 GDPD1 STRC EPB41L1 DSC2 PRPF40A TRIM48 KCTD1 MSR1 FPR3 COL14A1 TNS2 GAS6 CALD1 NUPR1 LGMN CCN2
